Paper: PMC13647510
Source: Rummagene, which extracts columns of genes from supplementary tables. Genes are given as human symbols even where the study used another organism, and not in the table's order.

Column: 12883_2026_5145_MOESM1_ESM.xlsx-Whole_list-Gene_ID
Genes (212): ABI1 ACTA2 ADAM10 ADIRF ADM AFM AGPS AHNAK AHNAK2 AK3 ALDH1A1 ARHGEF7 ARSA ATP5F1D ATP5IF1 BAG3 BANF1 BCLAF1 BTF3L4 CACYBP CALM3 CALR CAVIN1 CAVIN2 CDKN2A CFL2 CHMP2A CHMP3 CIAPIN1 CIRBP CLTA CLTB COL12A1 COL5A1 COL6A3 COL8A1 COX5A COX5B CRK CRYAB CRYZ CTTN CZIB DBI DCLK1 DCTN2 DDRGK1 DDT DPP7 DPYSL3 DSTN DYSF EDC4 EIF1AY EIF4B ENOPH1 FABP3 FABP5 FNTA FSTL1 FXR2 GAA GBP1 GLOD4 GOPC GRB2 GRPEL1 GRSF1 GSN GSTM4 GSTT2 H2AC4 H2AZ1 HADH HAGH HDGF HEBP2 HINT1 HLA-DRB1 HMGA1 HMGN2 HNRNPDL HNRNPUL2 HSPB1 HSPB2 HSPB7 HYOU1 IPO4 ITPA JPT1 KANK1 KCMF1 KLF10 LAMB2 LAMTOR5 LGALS3 LRPAP1 LSM1 LSM4 LUM MBNL1 MBOAT7 MEMO1 MPRIP MTDH MYL12A MYL4 MYL6 MYL6B MYL9 MYO1D NAA10 NACA NAP1L1 NDUFV2 NES NEXN NSFL1C OPTN OSTF1 PAFAH1B2 PAPSS2 PARK7 PDAP1 PEA15 PEPD PFDN2 PFDN6 PGM2 PLAA PLAU PLEKHO2 PLRG1 POTEA PPFIBP2 PPM1B PPP1R14B PPP1R7 PPP6R2 PPT1 PRKCSH PRUNE2 PSMA5 PSMC4 PTMA PTTG1IP PYCARD RAD23A RAD23B RCN1 RCN2 RGN RPL37A RPLP2 S100A13 SAMD4B SCRN1 SERPINA7 SET SGCD SH3BGRL SH3GLB2 SKIC8 SLC4A7 SMAP1 SPARC SPATS2L SRP9 SRSF1 STC2 STING1 STK38 STMN1 SUN2 SYAP1 TAX1BP3 TBCA TCAF1 TCF7L1 TFG TGM2 THRAP3 TIA1 TMSB10 TMSB4X TNNC1 TNNT2 TOM1L2 TOP2A TPBG TPD52L2 TPM1 TPM2 TPM3 TPM4 TPT1 TRAPPC3 TRMT112 TSNAX TTC1 TXN TXNDC9 TXNIP UBAP2L UCHL1 UNC45A UTRN VPS45 YBX1 YES1 YIPF5 ZNF383

Column: 12883_2026_5145_MOESM1_ESM.xlsx-Increased-Gene_ID
Genes (8): COL6A3 GSTM4 PAPSS2 PGM2 PLAA RPL37A TPBG YES1

Column: 12883_2026_5145_MOESM1_ESM.xlsx-Decreased-Gene_ID
Genes (204): ABI1 ACTA2 ADAM10 ADIRF ADM AFM AGPS AHNAK AHNAK2 AK3 ALDH1A1 ARHGEF7 ARSA ATP5F1D ATP5IF1 BAG3 BANF1 BCLAF1 BTF3L4 CACYBP CALM3 CALR CAVIN1 CAVIN2 CDKN2A CFL2 CHMP2A CHMP3 CIAPIN1 CIRBP CLTA CLTB COL12A1 COL5A1 COL8A1 COX5A COX5B CRK CRYAB CRYZ CTTN CZIB DBI DCLK1 DCTN2 DDRGK1 DDT DPP7 DPYSL3 DSTN DYSF EDC4 EIF1AY EIF4B ENOPH1 FABP3 FABP5 FNTA FSTL1 FXR2 GAA GBP1 GLOD4 GOPC GRB2 GRPEL1 GRSF1 GSN GSTT2 H2AC4 H2AZ1 HADH HAGH HDGF HEBP2 HINT1 HLA-DRB1 HMGA1 HMGN2 HNRNPDL HNRNPUL2 HSPB1 HSPB2 HSPB7 HYOU1 IPO4 ITPA JPT1 KANK1 KCMF1 KLF10 LAMB2 LAMTOR5 LGALS3 LRPAP1 LSM1 LSM4 LUM MBNL1 MBOAT7 MEMO1 MPRIP MTDH MYL12A MYL4 MYL6 MYL6B MYL9 MYO1D NAA10 NACA NAP1L1 NDUFV2 NES NEXN NSFL1C OPTN OSTF1 PAFAH1B2 PARK7 PDAP1 PEA15 PEPD PFDN2 PFDN6 PLAU PLEKHO2 PLRG1 POTEA PPFIBP2 PPM1B PPP1R14B PPP1R7 PPP6R2 PPT1 PRKCSH PRUNE2 PSMA5 PSMC4 PTMA PTTG1IP PYCARD RAD23A RAD23B RCN1 RCN2 RGN RPLP2 S100A13 SAMD4B SCRN1 SERPINA7 SET SGCD SH3BGRL SH3GLB2 SKIC8 SLC4A7 SMAP1 SPARC SPATS2L SRP9 SRSF1 STC2 STING1 STK38 STMN1 SUN2 SYAP1 TAX1BP3 TBCA TCAF1 TCF7L1 TFG TGM2 THRAP3 TIA1 TMSB10 TMSB4X TNNC1 TNNT2 TOM1L2 TOP2A TPD52L2 TPM1 TPM2 TPM3 TPM4 TPT1 TRAPPC3 TRMT112 TSNAX TTC1 TXN TXNDC9 TXNIP UBAP2L UCHL1 UNC45A UTRN VPS45 YBX1 YIPF5 ZNF383
